Gene lists read by software from the paper's tables and supplementary files (Rummagene). Names were converted to human gene symbols, whatever the organism studied; row order is not kept.

Genes (5): HYI, NAA80, GMPPB, ICA1L, CISD2
Column: main.nxml-Table_1-Protein

Genes (6): ABCG2, AAMDC, ABCA5, ABCB8, AARS2, AACS
Column: mmc1.pdf-0-Protein

Genes (21): ACP1, ACADM, ADCK1, ACOT1, ACY3, ADA, ACOX3, ACOT8, ACO1, ACOT2, ACYP1, ACOT7, ACE, ACADS, ABHD12, ADH5, ABHD11, ADHFE1, ADO, ACOT11, ACTR1B
Column: mmc1.pdf-1-ABHD10

Genes (19): AK5, ALKBH7, ALDH16A1, ANO5, AGL, ALDH2, ALDH9A1, ALDH5A1, ALDH4A1, AKR1A1, AK3, ANKMY2, ALDH1B1, ALDH18A1, AMPD3, ALDH1A3, AKR7A2, AMACR, AMZ2
Column: mmc1.pdf-2-ADSL

Genes (17): CHN1, APIP, AP5M1, ARHGEF3, ASRGL1, ANXA6, ASS1, ASL, APOL2, ARL2BP, ASPHD1, APRT, ANXA5, NAXE, ARSB, ARMC10, ARSA
Column: mmc1.pdf-3-ANXA11

Genes (18): BHMT, BAIAP3, BNIP1, BOLA1, ATP13A1, BCAN, BCL2L13, BBOX1, ATG7, BLVRA, BTN2A1, DMAC2L, ATIC, BPHL, AUH, BDH1, B3GLCT, ATP1B3
Column: mmc1.pdf-4-ATE1

Genes (14): LIPH, DGLUCY, BKGD, C2orf76, QNG1, C2orf69, C15orf40, CALU, CZIB, NOPCHAP1, MISO1, C2CD2L, CAB39L, CA4
Column: mmc1.pdf-5-BTN2A2

Genes (16): CARS2, CD274, CAPG, CD82, HDAC5, CAST, CDH13, CAND2, CCDC92, CBR3, CCDC91, CD200, CD38, CBR4, CES1, CCDC127
Column: mmc1.pdf-6-CAMLG

Genes (19): COMT, COQ6, CMPK1, CISD2, CHCHD6, CNNM2, CISD3, CKAP4, CNTN5, COQ7, COQ3, CLGN, CLYBL, CHL1, COMTD1, COQ5, CNPY2, COA6, CMC2
Column: mmc1.pdf-7-CFHR1

Genes (20): DCAF6, CYBRD1, CTSH, CPNE3, CYB5R3, DBNL, D2HGDH, CPNE1, CWF19L1, CRTAC1, CPOX, DBT, CSDC2, CORO1C, CYSTM1, CPT2, CRYZ, DARS2, CPVL, CTSB
Column: mmc1.pdf-8-COQ9

Genes (19): DDT, DHRS4, DNAJA4, DGKQ, DPP10, DPP3, DDTL, DECR1, DHRS7, DECR2, DISP2, DNM3, DHRS4L2, DHRS1, DHRS11, DCK, DEPTOR, DHODH, DHTKD1
Column: mmc1.pdf-9-DCC

Genes (18): ETHE1, ECH1, ECHS1, ERAP1, ECI1, EPHX2, FABP1, EARS2, EML2, ENPP4, ESD, ECI2, DUSP23, DPYSL4, FAAH, EPS8L2, DPYSL5, ERLIN1
Column: mmc1.pdf-10-DPP7

Genes (19): FARP2, FAS, FAM171A1, FDPS, FARSB, FAM162B, FASTKD5, FCGBP, FAM114A2, FLOT2, FECH, ARB2A, FAM120B, RMDN3, MIMS2, FAM221A, MDN1, FAM185A, FDXR
Column: mmc1.pdf-11-FAH

Genes (16): GFM2, GDPGP1, FUCA2, GGCT, GFRA1, GDPD1, GALT, GCAT, GART, GCDH, GBA2, GAA, GIMAP4, FXN, GALC, GALM
Column: mmc1.pdf-12-FN3KRP

Genes (20): GNG8, GRWD1, GOPC, GPD1L, GSTM2, GPSM1, GRID1, GNA12, GSTM1, GSTM3, GPX1, GSTM5, GNB1L, GOT2, GPNMB, GOLGA3, GMPPB, GPX4, GPRIN3, GLRX5
Column: mmc1.pdf-13-GLB1

Genes (16): GUF1, HEXB, HIBADH, HBG2, HDDC2, GSTT1, GSTP1, GSTT2, HDHD3, HEBP1, HHATL, HIBCH, GTPBP10, HBS1L, GSTZ1, HAGH
Column: mmc1.pdf-14-GSTO1

Genes (19): ICA1L, INPP1, KCNJ9, HNMT, ITPA, HSDL2, HMBS, IDUA, HSD17B4, HYI, HSD17B12, IDH3A, HMGCL, JMJD7, IFIT5, KHK, MYORG, IFT27, JAM2
Column: mmc1.pdf-15-HINT1

Genes (18): RELCH, LGALS3, LCLAT1, MEAK7, LMBRD1, LRPAP1, LACTB, LRPPRC, L3HYPDH, LONP1, L2HGDH, LPCAT2, KIF21B, LARS2, LARS1, LMAN1, LACTB2, LIN7A
Column: mmc1.pdf-16-KIAA1324

Genes (18): LSS, LRRC40, LYPLAL1, MAN2B2, LYRM2, MBLAC1, LXN, LSP1, MADD, LY6H, MCCC1, MAP1S, MAN2C1, CARMIL1, MAP6, LZTFL1, LYRM4, LYRM9
Column: mmc1.pdf-17-LRRC16A

Genes (19): MGMT, MPZ, MCTP1, MMAA, ME1, MICAL1, MKRN2, MPI, MIPEP, MOCS2, MRPL10, MLYCD, MKRN1, MIF, MRS2, MGST1, MMAB, MRI1, MECR
Column: mmc1.pdf-18-MCEE

Genes (17): MTERF4, MMUT, NDUFAF2, HEMK2, NDUFAF1, MTRF1L, MYO6, APRT, MYOM2, MVD, NECAB2, MTPAP, MTHFR, NDUFB9, NANS, NDUFA6, NAAA
Column: mmc1.pdf-19-MTAP

Genes (15): NT5E, NTPCR, NME1, NUDCD3, NIT2, NT5DC3, NMRAL1, NQO2, NT5C1A, NIT1, NMNAT3, NQO1, NUDCD1, NME7, NIPSNAP3B
Column: mmc1.pdf-20-NFXL1

Genes (19): PCMT1, NUDT19, PDIA4, PDF, P2RX7, PFKL, OXNAD1, PDLIM4, PEPD, PACSIN2, PBLD, NUDT2, NUDT6, PANK2, PANK4, OSCP1, PFAS, PDLIM2, PARL
Column: mmc1.pdf-21-NUDT16

Genes (17): PI16, PGM2, PIP4K2A, PIP5KL1, PLA2G4C, PLCL1, PLSCR4, PGM1, PLEKHA2, PNPO, PITRM1, PGS1, PLCG1, PHYHD1, PMM2, PGAM2, PGM3
Column: mmc1.pdf-22-PFKM

Genes (17): PPIL3, PPOX, PSMB3, PLAT, PSMD9, PRTFDC1, PPIL1, PPP2R5C, PSMD5, PPAT, PSMB4, PRKG1, PSAT1, PRODH, PPID, PTER, PPP3CC
Column: mmc1.pdf-23-PPA2

Genes (19): RBBP9, RGS6, RFT1, RETSAT, RLBP1, RAB27B, RABEP1, RCN1, PTGR2, RASA1, RAB3D, RASA2, RAB37, RMND1, RCSD1, QPRT, QRSL1, RIPK2, RHOT2
Column: mmc1.pdf-24-PTGR1

Genes (18): SDR39U1, SAMM50, RRM2B, SEC23IP, SCFD1, SCRN2, SARM1, SCLY, SCRN3, RNH1, SCRG1, RNPEP, RPE, SAMD4A, RTF2, SAT2, S100A13, SCO2
Column: mmc1.pdf-25-RNF141

Genes (18): SLC16A7, SENP8, SIDT1, SLC14A1, SFXN3, SHPK, SLC25A12, SLC20A2, SLC15A2, SH3PXD2B, SLC1A4, SHMT1, SIRT5, SGTB, SFXN4, SERPINB9, SFXN5, SIRPA
Column: mmc1.pdf-26-SELENBP1

Genes (19): SPATA20, SNX32, SUSD5, SOD3, SPAG7, SNCG, SULT1A2, SLC2A8, SURF1, SLC2A11, SLC6A17, SPRYD4, SRR, STXBP6, STARD5, SNX15, SRSF9, SULT1A1, SLC7A8
Column: mmc1.pdf-27-SLC25A24

Genes (19): FASTKD4, TECPR1, TESC, TBC1D1, THNSL2, THEM4, THEMIS, TARS3, TFG, SYNM, TDRD7, TBCD, THG1L, TAMM41, TBCC, TATDN3, TBC1D13, TBC1D9B, SYN3
Column: mmc1.pdf-28-SWAP70

Genes (17): TRNT1, TRIM65, TMA16, TP53I3, TPD52L1, TRMT61B, TOM1L2, TRIM25, TRAP1, TMED8, TPMT, TIPRL, TIMM44, TRPV2, TKT, TSFM, TRIM47
Column: mmc1.pdf-29-TIMM21

Genes (17): UQCR10, VPS13C, UPF3A, TXNRD2, TYK2, UCHL3, TTC38, UAP1L1, TXN, TTLL12, ULK3, HADH, TTC5, VIPAS39, UROS, VAPB, UMPS
Column: mmc1.pdf-30-TSTD1

Genes (17): WARS2, VWA8, BCL6, WIPF3, FAM3D, ZMPSTE24, BGLAP, REG4, VWA5A, WDSUB1, APOL1, HEMK2, CHI3L1, PTGR3, WIPI1, WWOX, YARS2
Column: mmc1.pdf-31-VPS36

Genes (14): FLT4, LAYN, CCL2, HGF, IL36A, IL1RAP, EGFR, VTN, CXCL16, HSPD1, SMOC1, IFNG, IL1R2, CCL21
Column: mmc1.pdf-32-SPP1

Genes (16): HPX, CCL23, CCL4L1, IL22, TIE1, SIGLEC7, AIMP1, FRZB, AGRP, IL16, KLK11, FGF19, POR, ULBP3, KLK8, GHR
Column: mmc1.pdf-33-MIA

Genes (15): LGALS3, IL1R1, CTSB, RARRES2, TNFSF15, TNFSF13B, HP, PROC, PTPN1, SIGLEC9, AREG, IL17RA, CD33, VWF, CD209
Column: mmc1.pdf-34-GHR

Genes (15): ASAH2, ACP5, CTSS, GNLY, CA4, ADAMTS1, NAAA, IDUA, F7, HAPLN1, NID1, GP6, CTSA, ENTPD1, PIGR
Column: mmc1.pdf-35-CD33

Genes (19): CNTN2, LRP8, IBSP, SERPIND1, CST6, GZMA, TPSB2, THBS4, CD5L, FSTL3, ECM1, EPHA1, FCGR2B, TFPI, CADM1, NTN4, IL18R1, LYN, TNFSF8
Column: mmc1.pdf-36-WFIKKN2

Genes (18): CAMK1, MMEL1, POSTN, ARSA, CHIT1, DPP7, CCL22, CD84, OLR1, SELE, NID2, CLEC7A, HGFAC, CCL15, PDGFRB, GNS, LY86, ECE1
Column: mmc1.pdf-37-IL18R1

Genes (14): ACP1, ESM1, SELP, KLKB1, MMP2, CFB, PYY, IGF2R, PLG, TNC, MFRP, NAGK, CFHR5, IL6R
Column: mmc1.pdf-38-TLR4_LY96

Genes (15): GDF15, FGF7, PGD, SFN, SLPI, IL33R, AKR1A1, BST1, PCSK7, MST1, CDON, SPON1, SERPING1, COLEC11, ICAM1
Column: mmc1.pdf-39-YWHAB_Y

Genes (14): GSTP1, SMPDL3A, GSN, LGALS8, CDNF, TXNDC12, PDIA3, PLXNC1, IL34, FUT5, SELL, F5, LYZ, CCL16
Column: mmc1.pdf-40-ADGRE2

Genes (15): CD274, CD300C, ICOSLG, GPC5, ESD, PRDX6, ADSL, GRN, PGK1, GPNMB, CLIC1, TNFAIP6, PLA2G7, CAPG, DPT
Column: mmc1.pdf-41-ERAP1

Genes (15): CPE, PCSK9, APOE, NRCAM, SCARF1, MICB, LILRB1, SIGLEC14, PPIF, IMPDH1, TNFRSF19, HAVCR2, CKAP2, DLL1, CASP10
Column: mmc1.pdf-42-GPNMB

Genes (14): SLAMF7, KRT18, LEPR, YWHAZ, SEMA3E, SPOCK2, SNRPF, FAS, NRP1, EGF, FOLH1, IL9, CRIPTO, HAAO
Column: mmc1.pdf-43-GPC6

Genes (17): NPPB, ACP1, IFNAR1, CTSH, CRYZL1, ABO, CTSF, CRELD1, ADA2, BMP6, MMP8, ADAMTS1, ACP5, LGALS9, UBE2G2, ADAM23, FAM3B
Column: mmc1.pdf-44-PSME1

Genes (17): AKR1C1, ADM, ANG, ADAMTS5, AFM, AGRP, AMY1A, ALDH3A1, AGT, ADGRE2, AKR1A1, AKR1B1, ALCAM, AKR7A2, AHSG, ADIPOQ, ADH7
Column: mmc1.pdf-45-3

Genes (15): APOE, ART4, ARSB, ART3, ARHGAP1, APMAP, APOA1, APOL1, APOH, ANXA2, APCS, APOB, APOA5, ANXA1, ARFIP1
Column: mmc1.pdf-46-ANGPTL1

Genes (15): ASIP, B4GALT2, BPIFB1, B3GAT3, B4GALT6, BST1, BTD, ASPN, BPI, B4GALT1, ATP1B2, BCHE, BPIFA2, C1QC, ASPH
Column: mmc1.pdf-47-ASAH2_AS

Genes (13): C9, CBLN1, CA3, CAPG, CA6, CA13, CA10, C1R, C7, CACNA2D2, CAT, CASP3, CBLN4
Column: mmc1.pdf-48-C1QTNF5

Genes (18): CCL23, CCNH, CD177, CCL3, CCL15, CBR3, CCDC126, CD14, CCL7, CCL18, CCL14, CCL5, CCL16, CCL4, CCL25, CCL8, CD109, CCL3L1
Column: mmc1.pdf-49-CBR1

Genes (15): CFHR1, CD5L, CD8A, CDNF, CD48, CD59, CDON, CFH, CEL, CD300C, CD55, CFHR5, CD7, CD33, CDH11
Column: mmc1.pdf-50-CD200R1

Genes (15): CNTFR, CHST9, CNTN1, CLEC12A, CHL1, CHI3L1, CNDP1, CLIC5, CLPS, CKM, CHIT1, CNTN2, CLMP, CLN5, CHRDL2
Column: mmc1.pdf-51-CFI

Genes (15): CNTNAP2, COL6A1, COLEC12, CNTN5, CPM, CPB2, CPQ, COL18A1, COCH, CPB1, CP, COLEC11, CPA4, CPNE1, COL15A1
Column: mmc1.pdf-52-CNTN4

Genes (13): CST2, CRP, CSF2RB, CPZ, CRYZ, CROT, CRELD1, CST1, CRISP2, CREG1, CRISPLD2, CSF1, CREB3L4
Column: mmc1.pdf-53-CPXM1

Genes (16): CST7, CXCL1, CTSF, CTRB1, CST6, CTSD, CX3CL1, CST4, CXCL16, CTSH, CST5, CTSB, CTSC, CTSS, CXCL6, CXCL11
Column: mmc1.pdf-54-CST3

Genes (16): DKK1, DSC2, DEFB1, DPP7, DLL1, DUT, DSG2, DLK1, DCBLD2, DKK3, DPT, EBI3, DKK2, DNAJC30, DEFB104A, DAPK2
Column: mmc1.pdf-55-CYB5D2

Genes (15): ERLEC1, EFEMP1, ENTPD1, ERAP2, ENPP5, ERAP1, ECH1, EDAR, ENTPD5, EPHB2, EGF, EPHA1, EMILIN3, ENPP7, ECM1
Column: mmc1.pdf-56-Unnamed_1

Genes (17): ESD, FAM20A, FAM151A, F10, ESAM, FAH, FAM3D, FAM171B, F11, PRXL2A, F7, EVA1C, FAS, FAM3B, FCER2, F5, FABP1
Column: mmc1.pdf-57-ERO1B

Genes (14): FCRL6, FCRL1, FLT4, FLRT3, FLRT2, FCGR2B, FCRL4, FCGR3B, FCN1, FETUB, FGF2, FCN3, FCN2, FCRL3
Column: mmc1.pdf-58-FCGR2A_F

Genes (15): POFUT3, GGH, FRZB, FUT5, FSTL1, FTCD, GALP, GDF15, GFRAL, FUT8, GFRA1, GHR, FUT3, GKN2, GFRA2
Column: mmc1.pdf-59-FN1

Genes (14): GPC5, GRN, GPX7, GP1BA, GSN, GRAMD1C, GLRX2, GPNMB, GNLY, GLTPD2, GPC1, GNRH2, GP5, GP6
Column: mmc1.pdf-60-GLCE

Genes (16): HDHD2, HAVCR2, GSTM3, HP, HBZ, GZMB, H6PD, HRG, HGFAC, HPX, GSTO1, HAVCR1, HGF, GSTP1, HPGDS, GZMM
Column: mmc1.pdf-61-GSTA1

Genes (15): IGFBP3, IFNAR1, IGFLR1, IDUA, IGFBP7, ICOSLG, IFI16, HSP90B1, ICAM1, IGDCC4, IDO1, HSPB1, IGF2R, ICAM5, IGFBP5
Column: mmc1.pdf-62-HS6ST1

Genes (17): IL18, IL18R1, IL17RB, IL15RA, IL1RAP, IL36R, IL16, IL17RA, IL1RN, IL33R, IL17RD, IL11RA, IL12RB2, IL1R2, IL12B, IL18RAP, IL12RB1
Column: mmc1.pdf-63-IGLL1

Genes (14): IL6ST, IL6R, IL5RA, BPNT2, ITIH2, IL27RA, INPP5B, IL27, ITIH1, IL7R, ITIH5, ISG15, ISLR2, JAML
Column: mmc1.pdf-64-IL23R

Genes (15): LAMC2, LANCL1, KLK6, KYAT3, LBP, KNG1, KLK11, KLK8, KLK14, KYNU, KLKB1, KDR, MYORG, KLK12, KLK7
Column: mmc1.pdf-65-KDELC2

Genes (14): LEPR, LGALS3, LILRB1, LMAN2L, LMNB1, LILRA5, LILRB2, LIPN, LILRB5, LHB, LILRA6, LILRA4, LILRA3, LGALS2
Column: mmc1.pdf-66-LCT

Genes (14): LTF, MAPK13, LRRC15, MAN2B2, LYVE1, LRRN1, LY9, LRIG3, MANSC1, MANBA, MANEA, LRPAP1, LYZ, MANSC4
Column: mmc1.pdf-67-LPA

Genes (14): MMP10, MCAM, MIA, MGAT2, MMP12, MMP1, MFAP2, C1orf56, MGAT4B, MGP, METTL24, MFGE8, MMP3, MBL2
Column: mmc1.pdf-68-MATN4

Genes (15): NCR1, NAAA, NAGPA, MRC2, NELL1, MPO, NCAM1, MST1, MTRF1L, NAGK, MMP8, MXRA7, MTHFS, MMP9, MSMB
Column: mmc1.pdf-69-MMP7

Genes (12): NRP1, NQO1, NPW, NPPB, NPNT, NLGN2, NOG, NPTX1, NFASC, NPTXR, NID2, NMRAL1
Column: mmc1.pdf-70-NEO1

Genes (15): NUDT12, NTN1, NT5C, OAS1, OSMR, NTNG1, PCOLCE, PCBD1, NTN4, OBP2B, ORM1, PAM, NUDT9, OAF, PATE4
Column: mmc1.pdf-71-NRP2

Genes (13): PDCD5, PDLIM4, PEAR1, PDIA5, PDGFD, PCYOX1, PDGFRB, PCSK1, PCSK9, PDK1, PCSK7, PEBP1, PDE5A
Column: mmc1.pdf-72-PCOLCE2

Genes (16): PLG, PLAU, PGM1, POFUT1, PLAT, PI3, PIGR, PLA2R1, PF4V1, PLA2G2A, PGLYRP1, PLXNC1, POGLUT1, PLEKHA7, PLXNB2, PIANP
Column: mmc1.pdf-73-PENK

Genes (14): PSG4, PON1, PRSS22, PRCP, PSG3, PTGDS, PSAPL1, PPT1, PPA1, PRTN3, PPID, PTGFRN, PPIE, PPIL1
Column: mmc1.pdf-74-POMGNT2

Genes (15): PTN, RETN, RFESD, QSOX2, RET, REG4, RELT, RARRES2, RECQL, RARRES1, REG1A, QPCTL, QSOX1, PTHLH, QDPR
Column: mmc1.pdf-75-PTGR1

Genes (15): RRM2B, RIDA, RNASE2, RPN1, RMDN1, RNASE1, SAA1, ROR1, RNASE4, RNASE6, SCARA5, RSPO3, S100A4, RGMB, RTN4R
Column: mmc1.pdf-76-RGMA

Genes (15): SELL, SEMA3E, SCARF2, SELP, SEMA4C, SERPINA3, SERPINA1, SECTM1, SERPINA4, SEMA3G, SERPINE2, SEMA3C, SCG3, SEMA4D, SEMA5A
Column: mmc1.pdf-77-SCARF1

Genes (13): SIGLEC14, SIGLEC9, SIGLEC6, SIRPB1, SERPING1, SIGLEC7, SIRPA, SIGLEC12, SMPDL3A, SLAMF7, SMOC1, SIRPG, SERPINF2
Column: mmc1.pdf-78-SERPINF1

Genes (15): SPATA20, SWAP70, SPINK2, ST3GAL1, TAPBPL, SPOCK2, ST3GAL6, SPOCK3, SVEP1, SPINT2, SPON1, SPARCL1, SPINK6, C6, SPINT3
Column: mmc1.pdf-79-SNCA

Genes (12): TEPSIN, TIRAP, THSD1, TFF1, TIE1, TCN2, TIMP4, TGFBI, TEK, CRIPTO, THBS2, TIMP3
Column: mmc1.pdf-80-TCN1

Genes (11): TNFRSF6B, TREML2, TNFSF13, TPST2, TNC, TNFRSF1B, TNFSF14, TREM2, TNFAIP6, TPST1, TMEM190
Column: mmc1.pdf-81-TMEM132

Genes (12): XCL1, VEGFA, VTN, UROS, VIT, VAV1, VSIR, VEGFC, WFIKKN2, VWA2, UNC5C, CCN4
Column: mmc1.pdf-82-UCMA

Genes (6): CISD2, HYI, GMPPB, RMDN1, ICA1L, TIE1
Column: mmc1.pdf-83-Protein; mmc1.pdf-84-Protein; mmc2.pdf-0-CISD2

Genes (12): CNTN5, CTNND1, GC, PSMA8, STK39, ADD1, DHCR7, GATD1, MCCC1, PCMT1, RASA1, SEC23IP
Column: mmc1.pdf-129-DNM1

Genes (15): EML1, TMCC2, IQCB1, TXNRD2, PDIA3, ECHDC1, PACS1, DCC, ERLIN1, LYSMD2, MAN2C1, CGREF1, NAPRT, FUT8, SNUPN
Column: mmc1.pdf-130-GLRX

Genes (15): IFIT5, CACNA2D1, DEPTOR, GPD1L, ACAA2, TOM1L2, CMPK1, DIO2, ECM1, OR11H2, DNAJC11, MRGPRF, UQCC2, SARM1, RIPK2
Column: mmc1.pdf-131-TMEM24

Genes (13): NT5C2, L2HGDH, ERO1A, ME3, AUH, ACADSB, COQ9, COQ10A, RABEPK, NUB1, GALM, GNA13, DEPDC5
Column: mmc1.pdf-132-ALDH16A

Genes (13): PGAM2, ACAD8, ABCB9, PPIL3, SLK, NANS, SLC25A1, LMAN1, MTRF1L, LTA4H, PSMD5, TSPAN15, AK3
Column: mmc1.pdf-133-C5orf51

Genes (16): TXNL4A, JMJD7, DISP2, TDRKH, UMPS, PIP4K2A, PCYOX1, LMO7, NUDCD2, PNPO, RMDN1, WIPF1, OXLD1, CLRN3, SHD, SCFD1
Column: mmc1.pdf-134-STEAP2

Genes (14): ACTR1B, SLC30A9, GPX1, GYPC, FNBP1, CPNE3, EFHD2, COQ5, KCNJ9, PSMB3, SAMHD1, MTRR, CAMLG, TBC1D13
Column: mmc1.pdf-135-DPYSL5

Genes (16): PGM1, MAP1S, ITGA1, SRPRA, BDH2, KIAA1217, RPE, CWF19L1, RBBP9, FDX2, SLC33A1, NT5C1A, RINT1, KHK, SORBS3, RWDD1
Column: mmc1.pdf-136-FAM172A

Genes (14): EHD4, PLA2G4C, S100A1, BDH1, PLXNA2, SHPK, CNPY2, RAB3C, DHRS1, ACSF3, GLRX5, GDI2, EEFSEC, ANXA5
Column: mmc1.pdf-137-WIPF3

Genes (15): PSMB4, ISLR, CAMK2G, GCSH, TRAF3, OLFM2, PDE1A, FASTKD5, PDF, GFM1, PAAF1, SLC15A2, BCL2L13, LRRC57, FXN
Column: mmc1.pdf-138-NUDT16

Genes (15): MMAA, MBLAC2, CORO2A, CORO7, CA4, LMOD1, NAPA, SDHAF4, RPA1, STRN, TUBA8, THRAP3, GOT2, PLSCR4, EOGT
Column: mmc1.pdf-139-CHN1

Genes (21): AKT3, LEMD2, AK3, EIF5B, DEPTOR, MCCC1, TYMP, NAPRT, ERICH3, HNRNPK, NGEF, WIPF3, TOM1L2, NT5C1A, WDR6, CTNND1, ARL3, ESYT1, NT5C2, SYT1, PRKCA
Column: mmc1.pdf-141-SEC23IP

Genes (21): ACTR1B, KHK, ADD1, BMPR2, FLOT2, S100A1, DGLUCY, MRGPRF, SARM1, GLRX, TOR1AIP1, BLTP1, SLC66A2, ALG2, GALM, KATNAL1, TMEM245, LPCAT1, SLC25A32, DHODH, SYN3
Column: mmc1.pdf-142-ADD1

Genes (21): SAA4, NANS, ERLIN1, DAGLB, ALAD, LMAN1, GDI2, MOCS2, SLC25A15, CA4, NEU3, DGUOK, FLOT2, RAB27B, RPE, RAB3B, PNPO, PANX1, TXNL4A, LMO7, STX6
Column: mmc1.pdf-143-PSMD5

Genes (18): PCM1, CAMLG, MTFMT, DDHD1, SNX15, TMEM65, IFIT3, ACP1, COQ5, ZFYVE19, GPX1, IFIT1, MRI1, RPAP1, PDLIM2, SLC30A9, BDH2, VPS13C
Column: mmc1.pdf-144-GPC5

Genes (23): DCUN1D2, DCAF6, AUH, PLSCR4, RINT1, DIP2A, CSDC2, PPIL3, IQSEC1, IDNK, L2HGDH, MICAL3, PSMB4, MTHFD1, CYP4X1, NDUFAF1, CCDC8, RAE1, MAP1S, EFHD2, CNPY2, PISD, NECAB2
Column: mmc1.pdf-145-INPP4A

Genes (21): PDXK, RSU1, SIRAL1, SLC7A5, HTATIP2, DOCK9, QPRT, MTERF4, MOXD1, CRLF3, COQ10A, TRIM47, PIP4K2A, IFIT5, UBE2L6, DHRS11, MRPL9, RECQL, IGFBP7, PRKG1, PNP
Column: mmc1.pdf-146-TBCD

Paper: PMC11225168
